Paper: PMC8804292
Source: Rummagene, which extracts columns of genes from supplementary tables. Genes are given as human symbols even where the study used another organism, and not in the table's order.

Column: fcell-09-786684.nxml--Gene
Caption: metabolism-related genes were further analyzed by multivariate Cox regression. As shown in Figure 2C; **Table 1**  Multivariate Cox coefficients of iron metabolism related genesHAMPSFXN3SLC22A17SLC39A14SLC39A8SLC48A1
Genes (6): SFXN3, SLC22A17, SLC48A1, SLC39A8, SLC39A14, HAMP
